Paper: PMC11169601
Source: Rummagene, which extracts columns of genes from supplementary tables. Genes are given as human symbols even where the study used another organism, and not in the table's order.

Column: 42003_2024_Article_6403.nxml-Table_1-Unnamed_0
Genes (11): SNRPN, IGF2R, IGF2, ASIP, PLAG1, ZP3, ZNF462, BMP4, HMGA2, IGF2BP3, LCORL

Column: 42003_2024_6403_MOESM4_ESM.xlsx-Supplementary_Data_3-Unnamed_5
Genes (35): RNF150, OPRM1, SATB2, PRKN, CNTNAP4, DUSP19, ACP3, PABPC4L, PLXDC1, CPQ, GRIK3, SOX14, ALKBH3, CACNB4, RNF13, FAM124B, CXCR4, HSF2BP, GTF2A1, ANAPC13, PLPPR1, EPHA6, KRT222, AMMECR1L, GYPC, PCOLCE2, ENAM, UTRN, ZFAT, ATP6V1C1, CD2, QTMAN, SCP2, MBNL1, ARHGEF28

Column: 42003_2024_6403_MOESM4_ESM.xlsx-Supplementary_Data_6-Unnamed_1
Genes (5): DHRS4, SPART, GEN1, UROS, WDR6

Column: 42003_2024_6403_MOESM4_ESM.xlsx-Supplementary_Data_10-The_potential_genes_associated_with_ferility_in_cattle
Genes (81): RNF13, PCOLCE2, MTNR1A, SLC27A4, ADAMTS3, MBNL1, DCLK2, HMGA2, RBBP8, ZNF623, CAMK2N2, DNAJC5B, LRP1B, GABRA5, SMYD3, THSD7B, CRACR2B, CCDC110, PCMTD2, CDH18, RNF150, HSF2BP, ARHGAP10, AARS1, EPHA6, SP3, SMC1B, MPP7, RSBN1, LAMA2, ITGB5, CPQ, ALG3, SNRPN, LRRC1, MLIP, PDLIM3, SCP2, ARHGEF28, PRKN, ATP6V1C2, KRT222, CACNB4, SATB2, CD44, SLC4A4, PLAG1, YIPF1, GTF2A1, FARS2, DUSP19, COLEC12, CD151, HELB, SPSB4, SDR16C5, SIM2, MTHFD2L, SLC16A14, SV2B, ACP3, L3MBTL3, XPOT, QTMAN, PLXDC1, VPS13B, ATP6V1C1, OXCT1, COL18A1, KCNIP1, EPHB1, ITGA6, GRIK3, CEP70, GYPC, BCAS3, CDCP2, MROH1, EXOSC6, ECE2, AHI1
